Paper: PMC9561721 (part 4 of 4)
Source: Rummagene, which extracts columns of genes from supplementary tables. Genes are given as human symbols even where the study used another organism, and not in the table's order.

Column: 41598_2022_22179_MOESM2_ESM.xlsx-genes_AD_portraits-ASPHD1
Caption: The top **1**  Supplementary Information 1
Genes (994): AAGAB, ABCC12, ABCC8, ABR, ABRACL, ACAD9, ACADSB, ACOT4, ACOT7, ACP1, ACP2, ACSL6, ACTB, ACTG1, ACTN2, ACTR10, ACTR3B, ADAM11, ADAP1, ADCY1, ADCYAP1, ADD2, ADGRL1, AFF3, AGAP2, AGPAT1, AGPAT4, AIG1, AIMP2, AKAP6, ALDOA, ALKBH6, ALS2, ANAPC13, ANAPC15, ANKRD39, ANKS1B, AP2S1, AP3B2, AP3M2, AP3S1, AP4B1, APBB3, APEH, APEX1, APLP1, APP, AQP11, ARF3, ARF5, ARHGAP20, ARHGAP33, ARHGAP44, ARHGDIA, ARK2C, ARL4D, ARL6, ARMCX4, ARMCX5, ARPC2, ARPP21, ASMTL, ASNS, ASTN1, ATCAY, ATL1, ATOH7, ATP1A3, ATP1B1, ATP2A2, ATP2B1, ATP2B2, ATP5F1B, ATP5F1C, ATP5F1D, ATP5IF1, ATP5MC1, ATP5MJ, ATP5PB, ATP5PD, ATP6AP1, ATP6AP2, ATP6V0D1, ATP6V0E2, ATP6V1B2, ATP6V1E1, ATP6V1G2, ATP6V1H, ATP8A2, ATP9A, ATXN10, AZIN2, B3GALT6, B4GALT6, B9D1, BABAM2, BCAP29, BCAS2, BCL11A, BDH1, BDNF, BEND5, BEX1, BEX2, BEX3, BEX4, BEX5, BFSP1, BNIP3, BOLA3, BPGM, BRD3OS, BRINP2, BRSK2, BZW2, C11orf24, C12orf43, C17orf58, C18orf21, C1orf74, C2CD2L, C2CD5, C2orf80, C5orf22, CA10, CA4, CACNA1C, CACNB1, CACNG1, CACNG3, CADPS, CALM3, CALN1, CAMK4, CAPZB, CARTPT, CBLN4, CCDC184, CCDC85A, CCKBR, CCNA1, CCNH, CD200, CD2BP2, CD99L2, CDC37L1, CDC42, CDH13, CDH8, CDK5, CDK5R2, CDKN2D, CELF2, CELF4, CELF5, CEP15, CES2, CFAP263, CHCHD2, CHCHD6, CHCHD7, CHGB, CHMP2A, CHMP4B, CHP1, CHRM1, CHRNB2, CIRBP, CISD1, CITED1, CLBA1, CLIP3, CLPTM1, CLTA, CMAS, CMSS1, CNOT9, COA1, COG1, COG8, COMMD4, COPG1, COPS3, COPS4, COPS7A, COPS8, CORO2B, COX4I1, COX5A, COX7A2, CPLX1, CPLX2, CPT1C, CREG2, CRHBP, CRMP1, CRY2, CRYM, CTNNBIP1, CUEDC2, CX3CL1, CXCL14, CYB561, CYC1, CYFIP2, CYP2C8, CYRIA, CYRIB, CYTH2, DCLK1, DCTPP1, DDA1, DDT, DDX10, DEAF1, DENR, DESI1, DHDDS, DHRS11, DIRAS2, DLG3, DLGAP1, DLGAP2, DLX1, DMXL2, DNAJB5, DNAJC19, DNM1, DNM3, DOLK, DOP1A, DPH2, DPP10, DPP6, DTD1, DUS2, DUSP2, DUSP4, DYNC1H1, DYNC1I1, DYNC1LI1, DYNC2LI1, DYNLL2, EAF1, EBNA1BP2, EDF1, EEF1A2, EEF1E1, EFR3B, EGR1, EGR3, EGR4, EID2, EID2B, EIF1B, EIF2B1, EIF2B3, EIF3K, EIF4E, EIF4H, EIPR1, ELFN2, ELMO1, ELOC, EMC3, EMC4, EMC9, ENC1, ENO2, ENSA, EPB41L3, EPHA5, EPHB2, ERCC2, ERH, ERLEC1, EVI5L, EXO5, EXOG, EXOSC5, EXTL1, FABP3, FAHD1, FAM131A, FAM149A, FAM162A, FAM174B, FAM241B, FAR2, FAXC, FBLN7, FBXL2, FBXO9, FBXW7, FBXW9, FEN1, FEZ1, FGF12, FGF13, FH, FHL2, FIBP, FIG4, FKBP1B, FKBP3, FLRT1, FNDC4, FNDC5, FOXRED1, FOXRED2, FSD1, FUNDC1, GABARAPL1, GABBR2, GABRA1, GABRB3, GABRG2, GAD1, GAD2, GALNT11, GALNT14, GALNT17, GAMT, GAP43, GARNL3, GAS7, GDAP1, GDI1, GET1, GFM1, GGCT, GINS2, GLOD4, GLT1D1, GNA11, GNAS, GNB5, GNG3, GNG4, GOLGA8A, GOT1, GOT2, GPAA1, GPALPP1, GPATCH2, GPATCH4, GPC1, GPHN, GPI, GPM6A, GPR158, GPRASP1, GPRASP2, GPS1, GRIA1, GRIK1, GRIK2, GRIN1, GRIN2A, GRINA, GRIPAP1, GRK4, GSKIP, GSTA4, GSTZ1, GTF2H3, GUCY2C, GYPE, HABP4, HAPLN1, HCCS, HCN1, HCN2, HDAC5, HECTD2, HECW2, HGSNAT, HIVEP2, HMOX2, HNRNPD, HOPX, HPCA, HPRT1, HRAS, HS6ST3, HSD11B1L, HSD17B12, HSPB3, HSPBP1, HTR4, HTR7, ICA1, IDS, IFT22, IFT52, IGF1, IGSF8, IMMP1L, IMMT, IMP4, INPP4A, IQSEC2, ISCA1, ITFG1, JAK3, JAZF1, JMJD4, JPT1, KALRN, KAZN, KCNAB1, KCNAB2, KCNB2, KCNC1, KCNC2, KCNF1, KCNG3, KCNIP1, KCNIP3, KCNQ3, KCNV1, KHDRBS1, KHSRP, KIF21B, KIFAP3, KLC1, KLHDC9, KLHL22, KLHL35, KLHL42, KRT222, L1CAM, LAGE3, LAMB1, LANCL1, LANCL2, LCLAT1, LCMT1, LDHA, LETMD1, LGALS12, LGALS8, LGALSL, LGI2, LGMN, LHX6, LIN7B, LINGO1, LINGO2, LMBR1, LMF1, LNPK, LRP11, LRRC20, LRRC49, LRRC73, LRRC8B, LRRTM1, LRRTM2, LRTM2, LSM4, LYRM9, LZTS1, MACROD2, MACROH2A1, MAD2L1BP, MAGED1, MAGEH1, MAGI1, MAL2, MANBAL, MANEAL, MAP1LC3A, MAP2, MAPK8IP2, MAPK8IP3, MAPK9, MAPT, MARCHF4, MARK1, MARK4, MAST3, MAZ, MCAT, MCM4, MCTS1, MDH2, ME3, MEAF6, MECR, MED10, MED31, MEF2D, METAP1, METTL6, MGRN1, MGST3, MIB2, MIGA1, MLF2, MLIP, MLLT11, MOAP1, MORN4, MPC2, MPND, MPP2, MPPED1, MPPED2, MPV17L, MRPL1, MRPL15, MRPL2, MRPL28, MRPL30, MRPL37, MRPL55, MRPS18A, MRPS22, MRPS23, MRPS25, MRPS30, MRPS35, MRTO4, MSTO1, MTX2, MYADM, MYG1, MYL12B, MYL5, MYT1L, NAA20, NAA80, NACC1, NAGPA, NAP1L5, NAT16, NCALD, NDN, NDRG4, NDUFA7, NDUFA9, NDUFAB1, NDUFAF5, NDUFB5, NDUFS3, NDUFS7, NDUFV1, NDUFV2, NECAB1, NEK10, NETO1, NEU1, NEUROD6, NFS1, NHP2, NIPA1, NIPSNAP1, NIT1, NIT2, NLE1, NLK, NME1, NMNAT2, NMRAL1, NOVA1, NOXA1, NPDC1, NPM2, NPTX2, NPTXR, NREP, NRIP3, NRN1, NRSN1, NRSN2, NRXN1, NRXN3, NSD2, NSF, NSG2, NT5C3B, NTPCR, NUDT18, NUDT2, NUP93, NWD2, NXPH1, NXPH2, OCIAD2, OGDHL, OGFOD1, OLFM1, OLFM3, OPA1, OSBPL10, OSCP1, OXCT1, PACS1, PACSIN1, PAK1, PARL, PARM1, PARVB, PCDH7, PCDH8, PCDHA6, PCLO, PCMT1, PCNX2, PCSK1, PCYOX1L, PDCD2, PDE1A, PDHB, PDZD11, PEBP1, PEX16, PFN2, PGAM1, PGAP3, PHB2, PHF14, PHF24, PIAS2, PIKFYVE, PIN1, PLAAT1, PLBD2, PLCB1, PLD3, PLK2, PLPPR5, PLRG1, PMM1, PMS2, PNKP, PNMA1, POLR2C, POLR2E, POLR3C, POLR3K, POP4, PORCN, POU3F1, PPCS, PPDPF, PPEF1, PPFIA2, PPM1E, PPME1, PPOX, PPP1R11, PPP1R2, PPP1R7, PPP2R2B, PRKCG, PRKCZ, PRKN, PRMT6, PRMT8, PRNP, PRPS1, PRRC2A, PSEN2, PSMA5, PSMB2, PSMB4, PSMB7, PSMC1, PSMC3, PSMD13, PSMD8, PSMG1, PTGES2, PTP4A1, PTPN3, PTPRN2, PTPRR, PTRH1, QTMAN, R3HDM1, R3HDM2, RAB14, RAB27B, RAB2A, RAB3B, RAB3C, RAB6A, RAB6C, RABEPK, RAD51C, RANBP1, RAP1GAP, RAP1GDS1, RASAL1, RASGEF1C, RASGRP1, RASL10A, RBFOX1, RBFOX2, RBM3, RCAN2, RCOR2, RDH12, REEP1, REX1BD, RGS4, RGS7, RGS7BP, RHNO1, RIIAD1, RIMBP2, RIMS1, RITA1, RNF112, RNF170, RNFT2, RNMT, RNPS1, ROBO2, ROGDI, RPH3A, RPL15, RPL41, RPP40, RPS23, RPS6KL1, RTCA, RTL8C, RTN1, RTN4, RTN4IP1, RUNDC3A, RUNX1T1, RUSF1, RWDD2B, SAMM50, SARS1, SCG3, SCG5, SCN2A, SCN3B, SCN8A, SCOC, SCRN3, SDHB, SEC61G, SEH1L, SELENOH, SEPTIN6, SERF1A, SERPINB8, SERPINI1, SEZ6, SEZ6L, SEZ6L2, SF3B5, SGIP1, SGPP2, SGSM2, SH3BP5, SHANK2, SIRT5, SKIC8, SKP1, SLC10A4, SLC16A14, SLC25A14, SLC25A16, SLC25A23, SLC25A3, SLC25A4, SLC25A44, SLC27A4, SLC30A3, SLC32A1, SLC35B1, SLC39A10, SLC39A3, SLC45A1, SLC4A8, SLC6A17, SLC8A1, SLC8A2, SLIRP, SLIT3, SLX4, SMAP2, SMARCA4, SMIM10L2B, SMIM14, SMIM29, SMPD3, SMUG1, SMYD3, SNAP25, SNAPC5, SNCA, SNRPA1, SNRPD1, SNURF, SNX10, SOBP, SORCS3, SPA17, SPAG7, SPATA7, SPCS1, SPRN, SPRY4, SPRYD7, SPTAN1, SRCIN1, SRD5A1, SRD5A3, SRM, SRP19, SRP54, SSBP1, SST, SSTR1, ST6GAL2, ST6GALNAC5, ST8SIA5, STK32C, STMN2, STMN3, STOML1, STX12, STX1A, STX1B, STXBP1, STXBP5L, STYK1, SUCLA2, SUMF2, SUMO1, SURF2, SV2A, SV2B, SVOP, SYN1, SYN2, SYNDIG1, SYNGR3, SYT12, SYT13, SYT5, TACC2, TADA1, TAF6L, TAFA1, TAGLN3, TAOK2, TARBP1, TASP1, TBC1D7, TCEA2, TCEAL2, TCEAL4, TCEAL5, TCEAL7, TCEAL8, TCERG1, TCF25, TDP1, TERF2IP, TFB1M, THOC7, TIMM13, TIMM23, TIMM50, TIMM8A, TIMM8B, TLN2, TM2D2, TM7SF2, TMED4, TMEM121B, TMEM141, TMEM14B, TMEM163, TMEM169, TMEM17, TMEM178A, TMEM208, TMEM222, TMEM266, TMEM59L, TMEM65, TOMM20, TOMM70, TPI1, TPM3, TRAM1L1, TRAP1, TRAPPC13, TRAPPC2L, TRAPPC6B, TRIM17, TRIM36, TRIM45, TRIM9, TRPC3, TRUB2, TSNAX, TSPAN5, TSPAN7, TSPYL2, TSPYL5, TSR2, TTC19, TTPAL, TUBA1A, TUBA1C, TUBA4A, TUBB, TUBB2A, TUBB3, TUBB4A, TUBB4B, TUBG2, TUSC2, TXN, TXNDC9, UBALD1, UBAP2L, UBE2E3, UBE2N, UBE2T, UBE2V1, UBE2V2, UBL5, UBLCP1, UCHL5, UNC13A, UQCC1, UQCRC1, UQCRC2, UQCRFS1, UQCRH, UQCRQ, URM1, USP11, USP13, UTP11, UTP14A, UTP4, VDAC1, VEZT, VGF, VIP, VKORC1L1, VLDLR, VMA22, VPS25, VPS28, VPS33B, VPS53, VSNL1, VWA5B2, WASF1, WBP11, WDR13, WDR18, WDR54, WDR70, WNK2, WNT10B, WSB2, XKR4, XTBD1, YEATS4, YPEL1, YRDC, YWHAB, YWHAG, YWHAZ, ZC4H2, ZCCHC12, ZCCHC17, ZDHHC23, ZDHHC4, ZFP37, ZFP64, ZMAT2, ZNF215, ZNF385D, ZNF512B, ZNF544, ZNHIT3, ZNRD2, ZWILCH

Column: 41598_2022_22179_MOESM2_ESM.xlsx-GWAS_TF_genes-Unnamed_5
Caption: The top **1**  Supplementary Information 1
Genes (40): ABLIM1, ADAM23, AGFG2, ANK3, ATP6V1G2, BCL11A, BEND5, C4B, CLIC1, CYC1, DDAH2, ENC1, GPR4, HIF3A, HLA-DRA, KIF1C, LRCH4, ME3, MS4A14, MS4A6A, MT1F, MT2A, NCALD, NEU1, PARVG, PNOC, PRCP, PSMC3, RAD51C, RTN1, SCARA3, SCRIB, SERPINB6, SLC16A9, SPAG7, SPARC, TNXB, VASP, ZNF365, ZNF652

Column: 41598_2022_22179_MOESM2_ESM.xlsx-GWAS_TF_genes-Unnamed_10
Caption: The top **1**  Supplementary Information 1
Genes (42): AFF1, BCL6, BOLA3, CEBPD, COPS3, COPS4, EDF1, EIF3K, ELF1, ELK1, FOXO1, GLIS3, KLF15, MYT1L, NEUROD6, NFKB1, PAWR, RBPJ, RFX2, RGS7, RREB1, RXRA, SLC30A9, SMAD5, SMARCA4, SOX2, SOX9, STAT3, STAT5A, TBX3, TCF3, TCF7L1, TEAD1, TEAD2, TERF2IP, TGIF1, YAP1, ZBTB20, ZFP36L1, ZFP36L2, ZHX3, ZNF365
